Paper: PMC6301777 (part 1 of 4)
Source: Rummagene, which extracts columns of genes from supplementary tables. Genes are given as human symbols even where the study used another organism, and not in the table's order.

Column: pone.0208915.s005.xlsx-lists_to_table-CD4T; pone.0208915.s004.xlsx-lists_to_table-CD4T
Caption: plausible candidates for the estimation of cell-subtype methylation estimation in EWAS (see S4 and **S5**)  Complete Gene lists for robust panels.(XLSX)  Click here for additional data file
Genes (1427): AAK1 ABCA2 ABCC1 ABCG4 ABHD14A ABHD14B ABHD15 ABHD4 ABL1 ABLIM1 ABRAXAS1 ABTB1 ABTB2 ABTB3 ACAP3 ACER3 ACOXL ACP5 ACSF3 ACSL6 ACSM6 ADAM23 ADAR ADD3 ADGRB2 ADGRG5 ADGRG6 ADM2 ADORA2A ADTRP AFAP1 AGAP3 AGFG1 AGMAT AGRN AHCYL1 AHCYL2 AHI1 AHRR AIFM2 AKAP11 AKAP13 AKNAD1 ALDH3A1 ALDH3B1 ALDOA ALOX5AP ALPK2 AMER1 AMPD2 ANK1 ANKFY1 ANKH ANKRD11 ANKRD34A ANKRD55 ANXA5 ANXA6 AOAH APBA2 APBB1 APLP2 APOL1 APOLD1 ARFGAP2 ARHGAP25 ARHGAP26 ARHGAP35 ARHGAP45 ARHGEF1 ARHGEF18 ARHGEF3 ARID1B ARID5B ARMC2 ARMC5 ARPC2 ARPP21 ARRB1 ARSB ASB1 ASB2 ASCC1 ASPSCR1 ATG10 ATG7 ATG9B ATN1 ATP10D ATP11A ATP11C ATP1B1 ATP5F1D ATP5MG ATP6V0E2 ATP6V1H ATPAF1 ATXN1 ATXN7L1 AUTS2 AVP AXIN2 B3GALT4 B3GNT6 B4GALNT3 B4GALNT4 B4GALT1 BAG3 BAHD1 BAK1 BANK1 BARD1 BATF3 BBC3 BCAR3 BCAT1 BCL11B BCL6 BCL7A BCOR BCR BEST4 BEX3 BGLAP BIN2 BIN3 BIRC2 BLCAP BMI1 BMP1 BRCA2 BST2 BTBD19 BTBD3 BTBD7 BTBD9 BTG3 BTK C10orf105 C11orf21 C12orf57 C14orf93 C1QL4 C1QTNF2 C1orf174 C1orf21 C22orf31 C2CD2 C2CD4D C2CD5 C2orf76 C3orf52 CACHD1 CACNA1C CACNA1I CACNB3 CALCOCO2 CALD1 CAMSAP1 CAMTA1 CAPN12 CAPN3 CAPN7 CARD11 CARD8 CARMIL1 CASC3 CASQ2 CATSPERB CATSPERQ CAVIN1 CBFA2T3 CBL CBLL1 CBX2 CBX4 CBX7 CCDC102A CCDC137 CCDC146 CCDC167 CCDC186 CCDC33 CCDC42 CCDC57 CCDC6 CCDC82 CCDC88C CCL15 CCL18 CCL20 CCND3 CCNG2 CCR4 CCR8 CCR9 CCRL2 CCSAP CD109 CD19 CD22 CD226 CD244 CD27 CD28 CD300A CD300LB CD38 CD4 CD40LG CD44 CD47 CD58 CD8A CDC14A CDC42BPB CDC42EP1 CDC42EP3 CDH17 CDH23 CDK2 CDK4 CDK6 CDKN1C CELF2 CENPF CENPT CENPW CEP76 CERS2 CERS6 CFAP73 CHCHD6 CHD2 CHD3 CHD7 CHI3L2 CHMP2A CHMP4B CHMP7 CHRNE CHST11 CHST12 CHSY1 CIAO1 CIROZ CIT CLC CLCF1 CLDN1 CLDND2 CLEC16A CLEC3B CLIP2 CLIP4 CLNK CLOCK CLTC CMC2 CMIP CNIH3 CNIH4 CNKSR3 CNR2 CNTF COA8 COL19A1 COL5A1 CORO1B COX10 CPNE4 CPQ CPTP CRACR2B CREB3L1 CREB3L4 CRTAM CRTC3 CRYBB1 CRYGN CRYL1 CSF3R CSGALNACT1 CSGALNACT2 CSNK2A2 CSTPP1 CTBP1 CTDSP1 CTDSP2 CTDSPL CTHRC1 CTLA4 CTSB CTSD CTSL CUL1 CUL3 CUL9 CUX1 CUX2 CWF19L1 CX3CL1 CXCL3 CXXC5 CYB5A CYLD CYP27B1 CYP2S1 CYRIA CYSTM1 DAB2IP DALRD3 DBH DBNDD1 DCP2 DCST1 DCST2 DDAH2 DDIT4 DDR1 DDX19B DENND1C DENND5A DEPDC1B DESI2 DGKA DGKD DGKZ DGLUCY DHRS12 DHRS3 DHRS7 DHX15 DHX58 DHX8 DIP2A DIP2B DIP2C DIPK1A DIS3L DLG5 DLGAP4 DLL4 DMTN DNAH10 DNAH3 DNAI2 DNAI7 DNMT1 DNMT3A DOCK10 DOCK9 DOHH DOT1L DRAM1 DRAXIN DSCC1 DSE DTX4 DUSP16 DUSP3 DYM DYNLT1 DYRK2 E2F2 ECE1 ECHDC2 EDAR EDARADD EEIG1 EFCC1 EFHD2 EFNA1 EGLN3 EGR1 EGR2 EHD1 EHMT1 EIF2AK2 EIF2B3 EIF4G1 EIPR1 ELFN1 ELK3 ELOVL5 ELP3 EMP3 ENAM ENTHD1 ENTPD4 ENTPD8 EOGT EOMES EPC2 EPGN EPHX4 EPS15 ERBB3 ERCC4 ERI1 ERO1B ERVFRD-1 ESPN ESR1 ESYT2 ETFB ETFRF1 ETS1 ETV6 EVPLL EXD3 EXOC2 EXOC8 EXOSC4 EYA3 EZR F12 F2R F2RL3 F5 FABP5 FADS1 FAIM FAM117B FAM171A1 FAM184A FAM209A FAM53B FANCE FARP1 FASTKD5 FBH1 FBLIM1 FBLN7 FBXL14 FBXL16 FBXL17 FBXL18 FBXL5 FBXL6 FBXO32 FBXO36 FBXO47 FCGBP FCGRT FGD2 FGF1 FGFBP2 FGGY FGR FHIT FHOD1 FITM1 FKBP1A FKBP5 FLOT1 FLT3LG FMNL3 FOSL2 FOXK1 FOXK2 FOXN2 FOXP1 FRMD4B FTL FUT7 FXYD7 FYB1 FYCO1 FYN FZD1 G6PD GABRD GALM GALNT18 GALNT2 GALR2 GALT GAS7 GATA3 GATAD2A GATAD2B GCNT7 GFI1 GFRA3 GGA1 GHITM GHRL GIMAP5 GIMAP8 GIPC1 GLB1L2 GLRX2 GLT1D1 GMPS GNL1 GNPDA1 GPC1 GPR107 GPR108 GPR157 GPR15LG GPR162 GPR183 GPSM3 GPX5 GRAMD4 GRB10 GRK5 GRK6 GRN GRTP1 GSAP GSG1 GSTM4 GTF2H3 GTF3C5 H1-1 H2AC25 H2BC26 H3-3B H4C6 HADHA HBS1L HCAR1 HCFC1 HDAC3 HDAC4 HDAC7 HEATR4 HECA HELZ HELZ2 HERC3 HERPUD1 HES1 HGSNAT HIPK2 HIVEP2 HIVEP3 HLA-DMB HLA-DOA HLA-DPA1 HLA-DPB1 HLA-DQA1 HLA-DRA HLA-E HLCS HMGN3 HMGXB4 HOPX HORMAD2 HOXB2 HPCAL1 HPCAL4 HROB HS3ST3B1 HSD11B1 HSF2 HSH2D HVCN1 HYKK ICAM1 ICOS IDE IFFO2 IFI30 IFT122 IFT140 IFT88 IGFL2 IKBKB IKBKG IKZF2 IKZF3 IL10 IL15RA IL16 IL19 IL1RAP IL21 IL21R IL24 IL27 IL27RA IL6R IL6ST IL7R ILDR2 IMMT IMPACT INPP1 INPP4B INPP5A INPP5B INPP5D INPP5E INPP5F INTS6 IPCEF1 IQCN IQGAP2 IQSEC1 IRAK3 IRAK4 IRF2BPL ITGA11 ITGA2 ITGA4 ITGAM ITGAX ITGB1BP1 ITGB2 ITGB6 ITGBL1 ITM2A ITM2C ITPA ITPK1 ITPKB ITPR3 ITSN2 IVD JARID2 JAZF1 JCAD JMJD1C JMJD6 KANK2 KANSL1L KAT6A KAT6B KAT7 KCNA2 KCNA6 KCNC4 KCNJ1 KCNJ5 KCNK15 KCNK3 KCNN3 KCNQ1 KCTD2 KCTD21 KDM2B KIAA0513 KIAA0930 KIAA1217 KIF1B KIF21B KIF26B KIRREL1 KLF16 KLHDC8A KLHL2 KLHL25 KLHL29 KLHL34 KLHL42 KLLN KLRG1 KMT5B KRAS KRT33A KRT8 LAGE3 LAMB2 LARP1 LASP1 LBR LCAT LCK LCP1 LCP2 LDAH LDB3 LDLRAD4 LEF1 LFNG LGALS12 LGALS8 LIF LIMD1 LIMK1 LIMK2 LINS1 LIPT1 LITAF LMF1 LMNTD2 LMO7 LPAR5 LPAR6 LPCAT1 LRCH1 LRP6 LRRC8B LSMEM1 LST1 LTB LTC4S LTK LY6G5C LY86 LYL1 LYPD3 LYRM9 LZTFL1 MACF1 MAD1L1 MAEA MAF MAG MAL MAML2 MAN1A1 MAN1B1 MAN1C1 MAOB MAP1A MAP1LC3B2 MAP3K1 MAP3K5 MAP3K8 MAP4K4 MAPRE2 MATCAP1 MBD2 MBD4 MBNL1 MCF2L MCFD2 MCM7 MCRIP1 MCTP2 MCUB MED14 MEF2D METAP1 MFAP2 MFHAS1 MGARP MGAT1 MGAT5 MGAT5B MGLL MGME1 MGP MIA MICAL2 MID1IP1 MINPP1 MLC1 MLLT6 MMP9 MMS19 MNAT1 MOSMO MPIG6B MPRIP MREG MRM1 MRPL34 MRTFB MSH5 MSI2 MSL3 MSRA MTA1 MTCL1 MTERF2 MTIF2 MTMR11 MTUS1 MUC12 MUC17 MUC4 MVB12A MVB12B MXI1 MXRA7 MYLK MYO15B MYO18A MYO1D MYO1F MYOM2 N4BP2 N4BP2L1 N4BP3 NAB2 NAP1L4 NAP1L5 NBN NCALD NCOA5 NCOR2 NCR2 NDRG2 NDUFAF3 NDUFAF6 NDUFS5 NEDD1 NEK7 NEURL1 NEURL4 NFATC1 NFATC3 NFIA NFIC NFKB1 NFXL1 NHERF2 NHLRC3 NIBAN1 NINJ2 NINL NIPAL3 NKD1 NKG7 NLGN2 NME9 NMRK1 NNAT NOL9 NOS3 NOSIP NOTCH1 NOTCH4 NR2F6 NR4A3 NRDE2 NRROS NSMAF NT5DC2 NUDC NUDT10 NUDT4 NUDT4B NUMA1 NUP43 OBSCN OCIAD2 OGFR OLFM2 OPN3 OPRM1 OSBPL5 OSGEPL1 OTULIN OXLD1 OXNAD1 P2RY1 P4HTM PACC1 PACS1 PAGE2B PAM PANX2 PARD3 PARD3B PARVA PARVB PARVG PATE3 PBX2 PCBP4 PCCB PCNX1 PCNX2 PDCD1 PDE2A PDE4D PDE6A PDE6G PDE7B PDE8A PDIA6 PDK2 PDS5B PDXK PDXP PDZD4 PEAK3 PEBP4 PECR PEDS1-UBE2V1 PER2 PFDN1 PFKFB3 PFN4 PGBD2 PHEX PHTF1 PI16 PIEZO1 PIGR PIK3AP1 PIM2 PIP4K2A PIP5K1C PKN1 PKP2 PLAAT3 PLAGL1 PLAT PLCL1 PLCL2 PLCXD2 PLEC PLEK PLEKHA1 PLEKHA2 PLEKHA6 PLEKHB1 PLEKHF1 PLEKHG5 PLEKHG7 PLEKHO2 PLK3 PLPP1 PLPP7 PLSCR3 PLXDC1 PLXNA2 PLXND1 PMCH PMEL PNKD POLR3GL POMT1 POU2F2 PPIL6 PPM1F PPP1R3E PPP1R9B PPP3CC PPP4R3A PPP6C PPT2 PRDM11 PRKAR1B PRKAR2A PRKCA PRKCB PRKCE PRKCI PRKCZ PRKDC PROCR PROSER1 PRPSAP1 PRR5 PRR5-ARHGAP8 PRRC2B PRRT2 PSMB4 PSMG2 PSTK PTCRA PTEN PTGDR PTGFRN PTHLH PTK7 PTPN22 PTPN6 PTPRA PTPRJ PTPRN2 PTPRO PTS PUM1 PUS7L PWWP2B QDPR QTMAN R3HCC1 R3HCC1L RAB11FIP1 RAB27A RAB37 RAB43 RAB4B RAB7A RAB8B RACGAP1 RAD51B RAD51D RAD54B RALGAPB RAP1A RAP1GAP2 RARA RARG RASA3 RASAL1 RASL10B RASSF1 RASSF5 RB1 RB1CC1 RBM38 RBM47 RBM5 RBMS1 RCAN3 RCSD1 REC8 RELL2 RERE RETNLB RETREG1 RGCC RGL1 RGS10 RGS12 RGS9 RHBDD1 RHBDD2 RHBDF2 RHNO1 RHOBTB1 RIC1 RIIAD1 RIN1 RIN3 RIOX1 RIPOR2 RMP64 RNASE1 RNASE2 RNASEH2B RNASET2 RNF112 RNF14 RNF157 RNF215 RNF39 RNF8 ROBO4 RORA RORC RPA3 RPS6KA1 RPS6KA2 RPTOR RRAGD RREB1 RRM2 RSF1 RTKN2 RTN2 RUNX3 RXFP4 RXRG S100A1 S100A13 S100B SACK1C SAMD4A SARAF SARDH SBNO2 SCAF4 SCARF2 SCLY SCML1 SCNN1A SCRN2 SCYL1 SDCCAG8 SDE2 SDF4 SEC14L2 SEC24C SELENOW SEMA4A SEMA4B SEMA4D SEMA7A SENP5 SENP7 SERGEF SERINC5 SERPINB1 SERPINB6 SERPINE2 SERTAD2 SET SETD3 SETDB2 SETMAR SF1 SFXN1 SGCA SGMS1 SGPP1 SGSH SH2D4A SH2D6 SH2D7 SH3GL1 SH3PXD2A SHC2 SHROOM3 SIK3 SIPA1 SIRAL2 SIRT5 SKA2 SKI SKIL SLAMF1 SLAMF7 SLC11A2 SLC12A4 SLC15A3 SLC16A11 SLC16A3 SLC16A5 SLC17A9 SLC22A23 SLC24A4 SLC25A12 SLC25A13 SLC25A17 SLC25A25 SLC25A51 SLC25A53 SLC26A11 SLC27A3 SLC29A1 SLC2A2 SLC35A2 SLC35B3 SLC35D4 SLC35E4 SLC35F3 SLC35H1 SLC38A10 SLC38A12 SLC38A5 SLC39A1 SLC39A11 SLC39A14 SLC44A4 SLC4A4 SLC52A1 SLC6A20 SLC7A4 SLC7A7 SLC7A8 SLC8A2 SLC9A1 SLC9B2 SLCO3A1 SLFN5 SLIT1 SMAD3 SMAD5 SMAD6 SMARCA4 SMARCD3 SMTN SMURF1 SMURF2 SMYD1 SND1 SNX10 SNX29 SNX31 SNX8 SNX9 SOCS2 SOCS3 SOD1 SORL1 SP3 SP4 SPATA12 SPATS2L SPDYA SPG7 SPICE1 SPIDR SPOCK2 SPPL3 SPRY4 SPSB1 SQSTM1 SREBF1 SRPK2 SSBP3 SSH1 SSH2 ST6GAL1 ST6GALNAC1 ST6GALNAC3 STAG2 STAT5A STIM1 STIM2 STK10 STK24 STOX2 STX18 STX1A STX8 SUN1 SUSD1 SUSD4 SUSD6 SVOPL SWT1 SYCP2 SYNE1 SYNGAP1 SYNPO SYP TAC3 TAGLN2 TANGO2 TAP2 TARBP1 TAS1R3 TATDN2 TBC1D4 TBK1 TBX2 TBX21 TCEA2 TCEANC TCF12 TCF20 TCF7 TCP11 TERT TESC TESPA1 TEX264 TFAP2E TFDP1 TFEB TGFB3 TGFBI TGFBR3 TGIF2 THADA THAP11 THAP4 THUMPD3 TIA1 TIE1 TIMELESS TLL2 TLR5 TLX1 TM2D3 TM7SF2 TMBIM1 TMC6 TMC8 TMCO4 TMEM127 TMEM132C TMEM169 TMEM204 TMEM234 TMEM245 TMEM250 TMEM42 TMEM62 TMEM9B TMPRSS13 TMPRSS6 TMT1A TNFAIP8 TNFRSF19 TNFRSF1B TNFRSF25 TNFRSF4 TNFSF11 TNIP3 TNNI2 TOM1L2 TOX TOX2 TPK1 TPP1 TPRG1 TPST1 TPST2 TRABD2A TRAF5 TRAPPC12 TRARG1 TRAT1 TRIB2 TRIM2 TRIM39 TRIM52 TRIO TRIT1 TRMO TRRAP TSEN2 TSGA10 TSHR TSHZ2 TSKU TSPAN1 TSPAN18 TSPAN2 TSPAN32 TSPAN4 TSPAN5 TSPYL1 TSPYL5 TTC39B TTC39C TTC7A TTC9 TTF2 TTYH3 TUT4 TUT7 TXLNA TXNDC15 UAP1L1 UBAC2 UBE2H UBE2M UBE2V1 UBE3A UBE4B UBIAD1 UBL4A UBOX5 UCKL1 UHRF1 ULK2 UMODL1 UNC13D UNK UPP1 USP19 USP22 USP35 UST UTP25 UXS1 VAV1 VGLL4 VHL VIPR2 VOPP1 VPS13B VPS13D VPS37B VPS39 VPS53 VPS9D1 VWA5B1 VWA7 VWF WASF2 WDR27 WDR7 WDR81 WDR82 WDR86 WDSUB1 WHR1 WIPF1 WIZ WNK1 WNT7A WSB2 WWOX XPA XPO6 XXYLT1 XYLT1 XYLT2 YPEL5 YWHAH ZACN ZBTB24 ZBTB38 ZBTB43 ZBTB7A ZBTB7B ZC3H3 ZC3H8 ZCCHC14 ZCCHC18 ZDHHC18 ZDHHC7 ZEB1 ZFAT ZFP36L2 ZFP41 ZFPM1 ZHX1 ZMAT3 ZMIZ1 ZMYM3 ZMYND10 ZNF275 ZNF296 ZNF407 ZNF410 ZNF446 ZNF516 ZNF562 ZNF575 ZNF589 ZNF610 ZNF652 ZNF69 ZNF70 ZNF704 ZNF787 ZNF792 ZNF827 ZNF862

Column: pone.0208915.s005.xlsx-lists_to_table-CD8T; pone.0208915.s004.xlsx-lists_to_table-CD8T
Caption: plausible candidates for the estimation of cell-subtype methylation estimation in EWAS (see S4 and **S5**)  Complete Gene lists for robust panels.(XLSX)  Click here for additional data file
Genes (1061): AATF ABCA3 ABCB4 ABCF1 ABCG4 ABHD2 ABLIM1 ABLIM2 ABR ACOT2 ACSF3 ACSM3 ACTN1 ACVR2B ADAM15 ADAM28 ADAM8 ADAMTS17 ADAP1 ADAP2 ADCY6 ADORA2A AFAP1L2 AFF1 AFG3L2 AGAP3 AGBL3 AGO2 AHRR AIRE AK1 AK5 AKAP5 AKAP6 AKR7A2 AKTIP ALDH18A1 ALDH4A1 ALDOC ALPL ANKH ANKRD11 ANP32A ANTKMT ANXA4 APLP1 APOL3 ARHGEF12 ARHGEF4 ARID3C ARL2BP ARL9 ASAH1 ASB1 ASIC1 ATF3 ATN1 ATOX1 ATP11A ATP1A1 ATP8A2 ATXN7L1 AUTS2 AVPR1B AXIN2 B3GLCT B3GNT7 B4GALT4 BAD BBC3 BBS4 BBX BCAN BCAR3 BCL11A BCL2L10 BCL9 BCOR BDNF BEND4 BFSP2 BHLHE41 BID BIK BMAL1 BMF BMI1 BOP1 BPI BRD1 BTBD18 BTG4 C16orf86 C18orf21 C1QTNF1 C1orf162 C1orf21 C1orf210 C2CD2L C2orf68 C6orf62 C8orf58 CA6 CABYR CACNA1D CACNA1S CACNA2D3 CALN1 CAMKK1 CAMKV CAPN2 CARNS1 CASP10 CASZ1 CBR3 CCDC136 CCDC146 CCDC198 CCDC42 CCDC50 CCDC57 CCDC61 CCDC78 CCND1 CCPG1 CCR9 CCSAP CCT4 CD164L2 CD247 CD248 CD38 CD4 CD40 CD44 CD8A CD8B CDC42SE2 CDH23 CDKN2A CDYL CELF2 CELF5 CERKL CFAP263 CFAP36 CFAP95 CHD6 CHD9 CHFR CHLSN CHPT1 CHST11 CIB2 CILK1 CILP2 CKS1B CLEC11A CLEC16A CLGN CLIP1 CLSTN1 CLSTN2 CMIP CMTM8 CNOT11 CNOT3 CNRIP1 CNTLN CNTNAP2 COMMD4 CPA2 CPAMD8 CPM CPNE2 CPNE9 CPQ CPT1A CRABP2 CRADD CRAT CRB3 CREB3L2 CREB5 CRIP1 CRIPT CRTAM CSMD2 CTNNA1 CTNNA3 CTSZ CTTN CUL3 CXCR3 CXXC5 CYB561D1 CYFIP1 CYFIP2 CYSLTR1 DAB2IP DAGLA DAPK2 DAXX DBN1 DCAF5 DCUN1D1 DCXR DDAH2 DENND3 DEPDC5 DEXI DGKZ DHH DHX57 DIABLO DIP2C DKC1 DLGAP3 DLX3 DNAH10 DNAH3 DNAJC22 DNAJC28 DNAJC4 DNMT1 DNMT3A DNMT3B DPH6 DST DTX1 DTX3 DUSP1 DUSP4 DUSP6 DUSP8 DUSP9 DYNC1I2 DYRK2 EBF1 ECRG4 EEF1D EFEMP2 EFNA3 EFR3B EGLN2 ELAPOR2 ENKD1 ENTREP2 EPAS1 EPHX2 EPM2AIP1 EPN2 EPOP ERBB2 ERBB3 ERC2 ERI2 ERMP1 ERP29 ESYT2 ETS1 ETV6 FA2H FAF2 FAM107B FAM219B FAM43A FANCE FASTKD4 FAXDC2 FBLN2 FBRS FBXL15 FBXL18 FBXO2 FBXO31 FBXO32 FBXO34 FBXO44 FCGBP FES FEZ1 FGF17 FGFBP1 FGFBP2 FGFRL1 FGL2 FHIP2A FHIT FHL3 FIBP FJX1 FLCN FLI1 FLYWCH1 FMNL2 FNBP1 FNBP1L FNIP2 FOXJ1 FOXK1 FOXN3 FOXP1 FRMD4A FRMD6 FRY FST FUCA2 FUZ FXYD6 FYB1 GABBR2 GADD45G GAK GAL3ST4 GALC GALNT14 GALNT2 GALNT3 GALNT4 GASK1A GATD3 GBA1 GCHFR GCNA GCOM1 GDNF GFAP GIPR GIT1 GLE1 GLRX GLUD1 GLUL GNAQ GNB4 GNE GNG4 GOLM1 GOLT1A GORASP1 GPD1L GPM6A GPR135 GPR137 GPR157 GPR162 GPR18 GPT2 GPX7 GRAMD1A GRIN2A GRIN2D GSDME GUK1 GZF1 HACD1 HAGHL HAPSTR1 HBEGF HDAC9 HDLBP HES5 HEYL HIGD2B HIP1R HIPK2 HIVEP3 HLA-E HLA-F HLX HOATZ HOMER1 HOOK3 HOXC13 HOXC4 HOXC5 HOXC6 HRH2 HSD11B2 HSD17B4 HSD17B8 HSF1 HSPA1A HSPA1L HSPB1 HTATIP2 HUNK ICOSLG ID3 IDH3A IER3 IER5 IFFO2 IFITM5 IFT140 IGF1R IL10RB IL11 IL38 IL6R ILRUN INAVA INPP5F INSRR INTS14 IQCN IRF6 ISL2 ITGAE ITPR2 ITPRIPL2 IZUMO1 JADE2 JAZF1 JUP KANSL1 KANSL3 KAZALD1 KBTBD11 KCNIP1 KCNIP2 KCNQ1 KCNS3 KCTD5 KDELR3 KDM2B KDM4B KDM6B KEAP1 KIAA1614 KIF17 KIF1B KIF9 KIFBP KIRREL2 KL KLC1 KLC2 KLF12 KLF7 KLHDC1 KLHDC4 KLHL18 KLHL23 KNCN KRT1 KRT8 KRT84 LAMTOR5 LARGE1 LASP1 LAYN LBH LBX2 LDAF1 LDB2 LDHB LDLRAP1 LEPR LEPROT LFNG LGALS1 LGALS3 LIAT1 LILRB2 LIN9 LOXL2 LRRC32 LRRC4 LRRN2 LRRTM3 LTBP3 LTBP4 LTBR LY6E LY6G5C LY9 LYL1 LYN LYRM9 LZTS1 MACF1 MACROH2A1 MAD1L1 MAML3 MAP2K3 MAP3K14 MAP3K20 MAP3K5 MAP3K6 MAPK8IP3 MARCKSL1 MAST1 MAST4 MAZ MCEMP1 MCF2L MCFD2 MCOLN3 MCRIP2 MCTP2 MESP1 MESP2 METTL24 MFSD6 MGAT5B MGRN1 MGST2 MID1IP1 MINDY1 MKLN1 MKRN2 MLC1 MLH1 MMP23B MMRN1 MON1A MORN2 MPG MPND MRC2 MRPS6 MRTFA MSI2 MTFR1L MTSS2 MVB12B MXI1 MXRA8 MYMK MYO7B MYOCD MYORG NAALAD2 NAGA NCAPD2 NCF2 NCK2 NCOA2 NCOA4 NCOA7 NCOR2 NDNF NDRG1 NECTIN1 NEK5 NELL2 NEURL1 NEUROD2 NFASC NFATC1 NFATC2 NFE2L3 NFIX NFKBIL1 NFKBIZ NGFR NGLY1 NHEJ1 NHLRC1 NHLRC4 NIFK NINJ2 NIPAL3 NIPSNAP2 NLGN2 NLRC5 NLRP6 NME5 NPDC1 NPPC NR6A1 NRGN NRM NRROS NSFL1C NSG1 NSMF NT5E NTNG1 NTRK1 NUDT16 NUDT17 NUDT19 NXN OR10T2 ORMDL3 OSBPL10 P2RX7 P2RY2 PABPC1L PACC1 PACS2 PADI4 PAK1 PANX2 PAOX PAPLN PARVB PASK PBDC1 PCBP3 PCDHGA1 PCDHGA10 PCDHGA11 PCDHGA2 PCDHGA3 PCDHGA4 PCDHGA5 PCDHGA6 PCDHGA7 PCDHGA8 PCDHGA9 PCDHGB1 PCDHGB2 PCDHGB3 PCDHGB4 PCDHGB5 PCDHGB6 PCDHGB7 PCGF2 PCNT PCTP PDE1B PDE2A PDE3B PDE8A PDGFA PDIK1L PDXK PEBP4 PEX5 PFN2 PGAM5 PGAP3 PGAP6 PGGHG PHACTR2 PHC1 PHETA2 PHGDH PHRF1 PHTF1 PHYH PHYHIP PIEZO1 PIGF PIGM PIGO PIK3CD PIK3IP1 PIP5K1C PITX1 PKP1 PLCH2 PLEKHA7 PLEKHN1 PLEKHO2 PLOD3 PLXNA4 PMEPA1 POC1B POLD4 POLR1H POMGNT2 POP4 POU2AF3 PPM1L PPP1R18 PPP2R5C PPP6R3 PRDM2 PRKAG2 PRKCZ PRKRIP1 PSD PSD4 PSMA1 PSMB8 PSME1 PTCH1 PTGDS PTGFRN PTH1R PTK6 PTK7 PTPA PTPRCAP PTPRF PTPRN2 PTPRS PXDC1 PYCARD PYGB QSOX1 RAB11FIP3 RAB1B RAB27A RAB36 RAB3C RAB40C RAB42 RAB43 RABGAP1L RALGAPA2 RANBP10 RAP1GAP RARG RASA1 RASA3 RASAL1 RASGEF1A RASL10B RASSF3 RASSF6 RBM20 RBM3 RBPMS2 REM2 REPS2 RERE RESF1 RFX8 RGL2 RGL3 RGS10 RGS12 RHOBTB3 RHOH RIMKLA RIN1 RING1 RINL RIPK4 RNASE6 RNF130 RNF135 RNF144A RNF157 RNF44 RNF8 ROBO1 ROBO4 ROPN1L ROR1 RORA RORC RPH3AL RPL7A RPRM RPS6KA2 RPS6KA3 RPS6KL1 RPTOR RSPH9 RSPO3 RTEL1 RTN4R RTN4RL1 RUNX2 RUNX3 RUSC1 RXFP2 S100A2 S1PR3 SATB1 SBF1 SBK1 SCML4 SCOC SCRIB SCRN1 SDC3 SDF2L1 SEC14L1 SEC24B SECTM1 SERP2 SETBP1 SF1 SFMBT2 SFXN1 SGK1 SH2B3 SH3TC1 SHC1 SHD SHF SHISA7 SHLD2 SIGLEC14 SIL1 SIPA1 SIPA1L2 SKI SLAMF8 SLC12A7 SLC16A5 SLC1A1 SLC25A13 SLC25A53 SLC26A4 SLC27A1 SLC29A1 SLC29A3 SLC33A2 SLC35F6 SLC38A10 SLC39A1 SLC44A4 SLC49A4 SLC4A8 SLC5A10 SLC5A3 SLC5A5 SLC66A1 SLC6A13 SLC6A20 SLC6A3 SLC6A9 SLC8A3 SLFN12L SLFN13 SMAD1 SMAGP SMARCB1 SMARCE1 SMPD1 SMPDL3A SNAI1 SND1 SNRK SNRPA SNX15 SNX30 SNX31 SOBP SOCS1 SOCS7 SORBS2 SORBS3 SORCS3 SOS2 SOWAHD SP140 SPAG16 SPAG4 SPEG SPEN SPINDOC SPINT2 SPIRE1 SPSB2 SRC SREBF1 SREBF2 SRF SRI SRR SSBP3 SSPN SSTR2 SSTR3 ST14 ST7 STAC2 STARD3 STX2 SUMF2 SUOX SUSD4 SUSD6 SYNGAP1 SYNGR3 SYNM SYT12 TAGLN3 TANC1 TAPBP TBC1D12 TBC1D8 TBCD TCEA3 TCEAL1 TCF7L2 TCN2 TDRKH TEF TENM4 TERT TESK2 TFAP2E TFCP2L1 TFDP1 TGFB2 TGIF1 TGM2 THEMIS TIAM2 TICAM2 TIGD5 TIMELESS TIMP2 TIPARP TIRAP TK2 TLR1 TLR2 TLR9 TM6SF1 TM9SF3 TMBIM4 TMED7-TICAM2 TMEM116 TMEM131L TMEM132B TMEM14C TMEM168 TMEM216 TMEM231 TMEM25 TMEM37 TMEM39B TMEM65 TMEM97 TMPRSS6 TMSB15B TNF TNFAIP8 TNFRSF10D TNFRSF1A TNFSF13B TNIP1 TNK1 TNNT3 TNPO1 TNRC6B TNS2 TOB1 TOR4A TOX2 TP53BP1 TP53INP1 TP53INP2 TPD52 TPI1 TPRG1 TRAF3IP2 TRAIP TRANK1 TRAPPC9 TRIM13 TRIM2 TRIM44 TRIM47 TRIM62 TRIM72 TRIM9 TRIO TRPS1 TRRAP TSC2 TSKU TSNAXIP1 TSPAN12 TSPAN14 TSR1 TTC12 TTC21A TTC24 TTC39A TTC7A TTC7B TUFT1 TXNRD1 UBAC2 UBASH3B UBE2E1 UBE3D UBE4A UBTF UCP3 UEVLD UGP2 UHRF1 ULK1 ULK2 UNC119 UPK3A UPP1 UQCRFS1 URM1 USP24 USP5 UST UTS2B UVSSA VAC14 VAMP8 VAV3 VDAC1 VEGFB VOPP1 VPS13D VPS37B VSIG10L WASHC4 WBP1L WDR26 WNT1 WNT10A WSCD2 XKR6 XKR8 XXYLT1 XYLT1 XYLT2 YARS2 YPEL2 ZBTB18 ZBTB38 ZBTB4 ZBTB46 ZBTB7B ZC2HC1A ZC3H3 ZCCHC18 ZFP41 ZFYVE28 ZHX2 ZIK1 ZKSCAN7 ZNF101 ZNF117 ZNF141 ZNF217 ZNF219 ZNF318 ZNF35 ZNF362 ZNF395 ZNF418 ZNF496 ZNF513 ZNF572 ZNF600 ZNF608 ZNF625 ZNF660 ZNF687 ZNF704 ZNF740 ZNF783 ZNF790 ZNF831 ZNF860 ZNHIT1 ZNRF1 ZSCAN25 ZSCAN9

Column: pone.0208915.s005.xlsx-lists_to_table-Monocyte; pone.0208915.s004.xlsx-lists_to_table-Monocyte
Caption: plausible candidates for the estimation of cell-subtype methylation estimation in EWAS (see S4 and **S5**)  Complete Gene lists for robust panels.(XLSX)  Click here for additional data file
Genes (1332): A4GNT ABCA1 ABCA6 ABCB9 ABCC3 ABCD1 ABHD15 ABHD6 ABR ABRAXAS2 ABTB3 ACAD11 ACKR3 ACOX2 ACOX3 ACOXL ACSF3 ACSL6 ACTMAP ACTN1 ACVR1 ACVR1B ACVRL1 ADAM10 ADAM12 ADAMTS14 ADAMTS4 ADAMTS8 ADAP1 ADAR ADCY9 ADHFE1 ADISSP ADORA2A ADTRP AFAP1 AFF3 AGO2 AGO4 AGT AK5 AKAP12 AKAP13 AKAP8 AKNAD1 ALDOA ALG9 ALK ANG ANGPT4 ANK1 ANKRD23 ANKRD28 ANKRD33B ANKRD44 ANKRD55 ANKS1B ANO6 ANTXR1 ANXA11 ANXA2 AP3B1 AP3S2 APBA2 APBB1IP APOBEC3A ARAP1 ARC ARFGEF1 ARHGAP22 ARHGAP26 ARHGAP9 ARHGDIB ARHGEF10L ARHGEF3 ARHGEF7 ARID3B ARL15 ARMC2 ARMH1 ARNT2 ARPC4 ARRB1 ARSB ARSD ARSG ART3 ASAP1 ASAP2 ASGR1 ASGR2 ASH1L ASPH ATF5 ATG7 ATP10A ATP11A ATP1B1 ATP5PD ATP6V0D2 ATP6V0E1 ATP6V1B2 ATP8B4 ATRIP ATXN7 ATXN7L1 AUH AVL9 AVPI1 AVPR2 B3GNT5 BABAM2 BACH2 BAG6 BAIAP2 BCAR3 BCCIP BCKDHB BCL11A BCL2 BCL2L10 BCL2L14 BCL6 BCL7C BCOR BEAN1 BGLAP BIK BIRC6 BIVM BLK BMERB1 BMF BMPR1A BRAF BSN BTBD7 BTN2A2 C11orf24 C1QA C1QB C1QTNF4 C1QTNF7 C1orf54 C2 C2CD2L C3 C4orf50 C6orf47 CAB39 CACHD1 CACNA1C CACNA1D CACNA2D3 CACNA2D4 CACNB1 CACNB2 CALHM3 CALHM6 CAMK2A CAMKK2 CAPG CAPN15 CAPN2 CARMIL1 CASQ2 CASZ1 CATIP CBFA2T3 CBR4 CCDC13 CCDC149 CCDC57 CCDC77 CCDC88C CCL21 CCL22 CCL25 CCL8 CCNY CCR1 CCR2 CCRL2 CD14 CD180 CD1B CD1D CD244 CD300C CD300E CD300LB CD36 CD58 CD68 CD84 CD86 CD93 CDA CDC42EP2 CDCP1 CDH1 CDH5 CDHR4 CDK17 CDK18 CDK20 CDK9 CDR2 CDS1 CEACAM20 CEACAM6 CEMIP2 CENPA CEP85 CES1 CETP CFAP43 CFAP65 CFAP74 CFAP92 CFAP95 CFI CFP CHCT1 CHI3L2 CHID1 CHKB CHLSN CHRNG CHST11 CHST15 CIMAP1B CIRBP CIROZ CIT CLCN1 CLCN5 CLCN7 CLDN15 CLDN19 CLEC16A CLIC1 CLRN3 CLSTN1 CLUL1 CMIP CMKLR1 CMSS1 CMTM4 CMTM7 CNIH3 CNOT10 COA1 COIL COL14A1 COL23A1 COL7A1 COLGALT1 COLQ COQ6 CORO1C CORO2B CORT COX19 CPNE5 CPNE9 CPQ CPT1B CPVL CRACR2A CRAMP1 CRAT CREBBP CREM CRISPLD1 CRY2 CSF1R CSGALNACT1 CSNK1G2 CSRNP1 CTBP1 CTSB CUBN CUEDC1 CUL4A CUX1 CUX2 CXCL10 CYB561D1 CYBRD1 CYFIP2 CYP19A1 CYP2S1 CYRIA CYSTM1 CYTH1 CYTH3 DAAM2 DAGLB DAXX DBNL DCP1A DCSTAMP DCUN1D2 DCUN1D4 DDAH2 DDB2 DDX21 DEF8 DEFB1 DEGS1 DEGS2 DENND1B DENND2B DENND3 DEPTOR DGKD DGKZ DHCR24 DHRS9 DIDO1 DIO1 DIP2B DIP2C DIS3L2 DLEU7 DLGAP4 DMC1 DMRT1 DNA2 DNAH2 DNAJC15 DNAJC7 DNMT3A DOCK2 DOCK3 DPH3 DQX1 DRC1 DSE DST DSTYK DTNB DTNBP1 DUSP1 DUSP10 DUSP22 DUSP3 DYNC1H1 DYNC1LI2 DZIP1 EARS2 EBF1 ECH1 ECM1 EDARADD EDEM1 EDNRB EEIG1 EFNB1 EGLN1 EHD1 EHD4 EHF EIF4G1 EIF4G3 ELANE ELF2 EMP3 ENOX1 ENTREP3 EPB41L2 EPC1 EPHB3 EPS8 ERAS ERCC1 ERCC6 ERICH1 ERMAP ESPNL ETV3L ETV6 EVI5 EXOC2 EXOC4 EXT1 EXTL3 FABP4 FAM13A FAM161B FAM193B FAM20C FAM227B FANCE FAR1 FBLN5 FBXL13 FBXO10 FBXO38 FBXW4 FBXW7 FCAMR FCER1A FCER1G FCER2 FCGBP FER FEZ2 FFAR4 FGD3 FGF7 FILIP1L FKRP FMN1 FMNL2 FNBP1 FNDC3A FNDC3B FOSL2 FOXK1 FOXK2 FOXN4 FOXO3 FOXP1 FPR1 FRMD4A FTO FUT7 FXYD3 FXYD4 FXYD7 FYCO1 FYN GABARAP GABARAPL2 GALNT16 GALNT2 GALNTL6 GARNL3 GAS7 GBP5 GCNT2 GCNT3 GDPD3 GDPD4 GGA3 GINS1 GJB6 GLIPR1 GLOD5 GLTP GLUL GMEB2 GMFB GNA12 GNAO1 GNAS GNE GNL3 GOLPH3 GORASP2 GOSR2 GPANK1 GPBAR1 GPER1 GPNMB GPR55 GPT2 GRB2 GRHL1 GRHL3 GRIK4 GSG1 GSTO2 HAL HCFC1 HCFC1R1 HCN3 HDAC4 HDAC7 HDHD5 HECW2 HEG1 HGF HIP1 HIP1R HIPK1 HIPK4 HK1 HLA-DMB HLA-E HLX HMGA2 HMGCL HMGN4 HMOX2 HNMT HNRNPC HOXB2 HPCAL1 HPS4 HRC HRH1 HS6ST1 HSD11B1 HSD17B14 HSF2BP HSPB7 HTR3A HTR3D HTRA1 HTT HUS1 ICA1 ICAM2 ICAM3 IER5 IFFO1 IFFO2 IFI6 IFIT2 IFT140 IFT22 IFT80 IGF1R IGF2BP2 IGFBP6 IGFL3 IGHMBP2 IGSF21 IGSF6 IGSF8 IL10 IL12B IL17RD IL18 IL1A IL1RN IL20RB IL21R IL27 IL2RA IL36A IL37 IL4I1 INPP5A INPP5D INPP5K INSYN2B INTS12 INTS9 IQCE IQCN IQGAP2 IQGAP3 IQSEC1 IRAG1 IRAG2 IRAK2 IRF2 IRF8 ISG20 ITGA4 ITGA7 ITGA9 ITGAD ITGB1BP2 ITGB2 ITGB5 ITIH4 ITM2C ITPK1 JADE2 JAK1 JAM3 JAML JARID2 KCMF1 KCNAB1 KCNAB2 KCNE1 KCNE5 KCNIP1 KCNJ5 KCNMA1 KCNMB1 KCNQ1 KCTD12 KCTD19 KCTD2 KDM2A KDM2B KDM4C KDM5A KEL KIAA0319L KIAA0513 KIAA0930 KIAA1549 KIAA1614 KIF13A KIF13B KIF21B KIF24 KIF26B KIF7 KLF12 KLF4 KLF7 KLHDC7B KLHL31 KLK10 KPNA5 KRT16 KRT36 KRT7 KRT80 KSR1 L3MBTL3 LACTB2 LAMA4 LAMB3 LANCL2 LARP4B LAX1 LDLRAD2 LDLRAD4 LEPR LEPROT LEPROTL1 LGALS1 LHFPL2 LHPP LILRB4 LILRB5 LIMS2 LIPA LIPC LMAN2 LMNA LMO1 LMO2 LNX1 LOXL2 LPCAT1 LRCH1 LRMDA LRP1 LRRC17 LRRC36 LRRC47 LRRC49 LRRC73 LRRC74A LSP1 LST1 LY6D LY6H LYRM4 LYSMD1 LYZ MACF1 MACROD1 MACROH2A1 MAD1L1 MAFG MAGI1 MALT1 MAML1 MAML2 MAML3 MAN1A1 MAN1C1 MAP2K6 MAP3K1 MAP3K14 MAP3K8 MAP7D3 MAPK13 MARCO MAST3 MAST4 MBNL1 MBTPS2 MCF2L MCF2L2 MCFD2 MED1 MED12L MED13L MED29 MEF2D MEFV MEPCE MET METRNL METTL9 MFAP2 MFSD2A MGAT1 MGRN1 MICAL2 MICU1 MIDEAS MKLN1 MKNK1 MLKL MMP19 MOB3A MORC3 MPO MPPE1 MPRIP MR1 MRAS MS4A6A MSI2 MSR1 MTMR11 MTMR4 MTMR7 MX1 MYDGF MYH10 MYH11 MYL6B MYLK4 MYO1B MYO1D MYO5A MYO9B MYOF MYPN N4BP2L2 NACC2 NANOG NAV1 NBEA NCEH1 NCK2 NCKAP5 NCOR2 NCR3 NDRG2 NDUFA12 NDUFS2 NECTIN4 NEDD4L NEK7 NF1 NFE2L2 NFIC NGFR NHSL1 NIBAN2 NLRC3 NLRP3 NLRP7 NMNAT3 NOD1 NOL3 NOP14 NOP58 NOX5 NPEPL1 NPFFR1 NRCAM NRDC NRXN2 NT5DC2 NT5DC3 NTM NTRK3 NUDCD3 NUP153 NUP210 NUP62 NUP93 NUPR1 OBSCN OLFML3 OMG OR52K1 ORAI2 OXR1 P2RX7 P2RY10 P2RY13 P2RY14 P2RY6 P3H1 PACS1 PACS2 PACSIN1 PAK1 PALLD PANX1 PAQR8 PARP4 PATL1 PAX8 PBX2 PCED1B PCID2 PCK2 PCLO PCNT PCNX2 PCTP PCYT2 PDE11A PDE3A PDE4B PDE7B PDGFRB PDXK PEPD PFAS PFKFB1 PFKP PGBD3 PHC2 PHETA1 PHF23 PHLDB1 PHTF2 PIK3CD PINX1 PIP4K2A PIPOX PKD1L1 PLA2G12B PLAAT3 PLAT PLBD1 PLEC PLEKHA5 PLEKHA7 PLEKHG3 PLEKHO2 PLXDC1 PLXNA2 PLXNB2 PMFBP1 POLR1A POLR1F POLR1G POLR3E POMGNT1 POT1 POU6F1 PPARG PPM1F PPP1R15A PPP1R27 PPP2R5C PPP6R2 PPT1 PRAG1 PRCP PRDM16 PRDM2 PRICKLE4 PRKAG2 PRKAR1B PRKCE PRKD3 PRKG1 PRKN PRLR PRMT3 PRR3 PRR5L PRSS36 PRTN3 PSCA PSD4 PSMD8 PSTPIP2 PTPA PTPRH PTPRN2 PTPRO PTTG1IP PUDP PVRIG QSOX1 RAB20 RAB32 RAB43 RAD51B RAD9B RALGAPA2 RARA RARB RARG RASA3 RASAL2 RASSF4 RASSF5 RBKS RBM33 RBM47 RBMS1 RCAN1 RCAN2 RCVRN REPS2 RFFL RGL2 RGL4 RGS10 RGS12 RGS17 RHBDD2 RHBDF1 RHOH RHOT2 RIN2 RIN3 RIOK2 RIOX2 RNASE1 RNASE13 RNASE4 RNF115 RNF13 RNF145 RNF170 RNF214 RNF217 RNF6 RNF7 RNLS ROBO1 ROBO4 ROPN1L ROR1 RPH3AL RPL23A RPN1 RPS6KA2 RPTOR RSRC2 RTEL1 RTN4RL1 RTP2 RUBCN RUFY3 RXFP1 RXRA RXRB S100A12 S100A13 S100A14 S100A2 S100A3 S100A5 S100A6 S100A9 SAMD12 SAMD14 SAMD4A SBNO2 SCAI SCAMP3 SCAND3 SCARB1 SCARF1 SCN11A SCN4B SCNN1A SCOC SCPEP1 SCRT2 SCUBE3 SDCCAG8 SEC22B SEC61A1 SEL1L3 SEMA5B SERINC5 SERPINA1 SERPINE3 SERPINF1 SESTD1 SETD1B SETD7 SEZ6 SF3B4 SFI1 SFMBT1 SFT2D3 SGK1 SH2B2 SH3BP4 SH3BP5 SH3PXD2B SH3TC2 SHANK2 SHB SHROOM3 SHTN1 SIAH1 SIGLEC1 SIGLEC16 SIGLEC7 SIK3 SIL1 SIRPA SIRT5 SIRT7 SKI SLAMF6 SLC10A3 SLC11A1 SLC12A3 SLC12A8 SLC13A3 SLC15A4 SLC16A3 SLC17A2 SLC22A11 SLC22A5 SLC23A2 SLC25A12 SLC25A37 SLC27A1 SLC29A3 SLC2A1 SLC37A2 SLC39A13 SLC39A2 SLC43A2 SLC44A1 SLC44A2 SLC46A1 SLC47A1 SLC49A3 SLC4A1AP SLC4A4 SLC4A5 SLC67A1 SLC67A2 SLC6A12 SLC7A7 SLC8A1 SLC9C2 SLC9D1 SLCO2B1 SLCO4A1 SLIT1 SLX4 SMAD1 SMARCA2 SMARCA4 SMCO4 SMG9 SMPDL3B SMURF1 SMYD2 SMYD3 SND1 SNRPA SNX27 SOAT2 SORBS2 SORBS3 SORCS2 SP140L SPAG4 SPARC SPATA12 SPATA13 SPATA31G1 SPATS1 SPECC1 SPIDR SPIRE2 SPMIP3 SPNS3 SPON2 SPRED2 SPRY4 SPTBN1 SPTSSA SPTY2D1 SQSTM1 SREBF1 SRRT SSC4D SSH1 SSU72 ST14 ST3GAL3 STAB1 STAT5A STEAP4 STK39 STK40 STMN2 STOML1 STON2 STRN3 STX11 STXBP2 STXBP6 SUB1 SUCO SUFU SUGCT SULT1C2 SUPT7L SURF6 SVBP SVIL SYNGAP1 SYNJ2 SYNPO SYNPO2 SYNPO2L SYT17 SYT6 SYTL3 SZRD1 TACC2 TADA3 TAF1B TAF5L TAF7L TANGO6 TARBP2 TBC1D1 TBC1D14 TBC1D24 TBC1D31 TBC1D4 TBCD TBK1 TBXAS1 TCAIM TCEA3 TCF12 TCF7L2 TCIRG1 TEAD1 TECPR1 TENM4 TENT5B TG TGIF1 TGM5 THADA THAP10 THBS4 THOC6 TIFAB TIMD4 TIMM10B TIMP2 TIPE2 TK1 TLL2 TLR6 TLR7 TM4SF19 TM4SF4 TM7SF3 TM9SF4 TMC3 TMC6 TMC8 TMCC1 TMCO1 TMEM121B TMEM150B TMEM18 TMEM202 TMEM204 TMEM33 TMEM51 TMEM80 TMEM8B TMEM91 TMIE TMPRSS4 TMSB15B TNFRSF1B TNFRSF21 TNFRSF9 TNIP1 TNIP3 TNK2 TNN TNNI2 TNRC6B TNRC6C TNS1 TOGARAM2 TOM1L2 TOMM40L TOP1MT TOX TP63 TPCN1 TPCN2 TPM1 TRABD2A TRAF1 TRAF3IP2 TRAF6 TRAK1 TRAPPC9 TREM1 TREM2 TRHR TRIM10 TRIM27 TRIM35 TRIM7 TRIO TRMT10C TRPC5 TRPM1 TRPM2 TRPM3 TRPM4 TRRAP TSBP1 TSC22D4 TSGA13 TSNARE1 TSPAN14 TSPAN18 TSPAN2 TSPAN3 TSPOAP1 TTC19 TTC7A TTC7B TTLL4 TTYH2 TTYH3 TUBGCP2 TULP4 TYK2 UBA5 UBASH3B UBE2D1 UBE2J2 UBE2L6 UBR1 UBXN11 UCK1 UCK2 UCN2 UGCG UNC5B UNC93B1 UPK1B UPP1 USF2 UVSSA VAV2 VAV3 VPS13B VPS13D VPS25 VPS29 VPS45 VPS52 VWA5A VWF WDFY1 WDR49 WDR81 WDR90 WIPF1 WIPI2 WRAP73 WWOX WWP2 XAF1 XDH XKR8 XPNPEP2 XRCC4 XRCC5 XRN2 XXYLT1 XYLT1 YAP1 YIPF4 YJU2B ZBTB20 ZBTB34 ZBTB44 ZBTB9 ZC2HC1B ZC3HAV1 ZDHHC7 ZEB2 ZFAT ZFR ZFR2 ZFYVE26 ZFYVE28 ZKSCAN1 ZMYM5 ZNF250 ZNF264 ZNF282 ZNF385A ZNF428 ZNF438 ZNF469 ZNF589 ZNF609 ZNF664 ZNF689 ZNF750 ZNF783 ZNF827 ZNF831 ZNRF1 ZP3 ZPR1 ZSWIM6 ZSWIM7 ZYX ZZEF1
